Gene lists read by software from the paper's tables and supplementary files (Rummagene). Names were converted to human gene symbols, whatever the organism studied; row order is not kept.

Genes (785): SRF NR3C1 CYP1B1 EVI5 SIKE1 CARF ZC3H4 PDPK1 PCDH8 RBBP4 ANKRD28 YME1L1 LRRC8A NKX3-2 CALHM1 NBR1 SLC14A1 UBE2I SAR1B TBP CDC42EP3 DENND1B SLC30A5 MMD CHRDL1 RANBP10 TBK1 CGGBP1 DCAF5 E2F3 RAB11FIP2 ATL2 PRKAB1 ITSN2 HMBOX1 SERINC1 JAKMIP3 DOCK4 TMEM33 MAP3K13 POU6F1 RUSC2 SOS1 ADD3 ARHGEF3 CASKIN1 VAT1L RLIM MCC BCL2 RHOA CLIP2 HNRNPH2 USP6NL NKD1 B3GALNT1 CBX5 SEC23A PLXNA2 GM2A DDX3X IP6K1 CBX4 SIK2 FXR1 TMEM178A KMT2E ACVR1C DNAJC5 RBSN SCRT2 CHN2 FHL1 DZIP1 SGCE LIMK1 IRS1 CTDSPL2 ZNF697 PPP1R12B PRDX2 CCDC117 LRRTM3 CECR2 GLCCI1 GRIP1 JAZF1 BDP1 C11orf87 HYOU1 TNFRSF11B WNT1 MSL2 SLC35F4 MATR3 FIGNL2 PISD SCD ZC3H12C ZBTB38 ATP6V0A2 ASH1L ELMOD1 CHMP5 PELI2 CADM1 FAT3 ZNF566 SHC1 ACVR2B PTGER2 DDX1 FGF12 PTPN13 CASZ1 CDK16 NOVA1 DNAJB9 RBFOX3 KMT2C MTF2 SIX1 GOSR2 RALGPS2 WASF3 AKT2 KBTBD6 ADCY9 MRPS25 GALNT2 TUBB HSF5 SP1 CDK17 RAB8B APAF1 AP1S2 PCSK2 ROBO2 VEZF1 PBX3 STARD13 MAPRE1 KDM7A EPS15 ETV5 INO80D RAVER2 DNMT3B MAP3K1 CNN3 CITED2 SLC5A3 MAFA ZNF652 ZNF516 SGIP1 SPRED1 BCL11B WWC2 RAB23 RAC1 COPS8 DNMT3A DCDC2 SENP5 IGSF3 SCARA3 NOG SLC6A6 SMURF2 SLC24A4 KRT80 CCNJ EP300 THRB FOXK1 MKLN1 CDK12 RBM20 USP25 ETF1 TEAD1 RND3 DDIT4L FGF18 PITPNM3 PHACTR3 SMURF1 UBA6 MGAT3 PKIA BMI1 WDFY3 NAPB USH2A ONECUT2 CDON ZCCHC14 UBE2R2 DPY19L1 ARIH1 TPCN1 PAQR5 OSBPL11 GPM6A QKI TRAPPC14 SORT1 SNX13 TUBB3 GABBR2 GUCY1A1 DLC1 FAM81A ZNF292 ZNF655 TXLNG RAB21 DCBLD2 BAG6 TAF4 TLCD5 STRN3 ACVR2A RAB7A CHSY1 INTS6 ADAMTS3 YWHAG SLC39A14 TRA2B RAB37 BLCAP PDE7B ZMYM4 ERLIN1 RPS6KA2 CCNJL RIMS3 TBX5 KCNQ3 BPNT2 C22orf39 ATXN1 GARRE1 FGD1 TSC22D1 SMIM5 BACH2 NFASC NUMB GXYLT1 NCMAP NRBF2 DUSP7 ATF7 LATS2 USP27X C6orf62 LIN7B KDM3B SNAPC1 CDK19 FREM2 FN1 HNRNPU ST6GALNAC5 LPAR1 SPAG9 MYSM1 TRAPPC10 SRSF2 PPP2R2C SLC38A2 TOGARAM1 MMD2 DIXDC1 WDR45B RIPK2 NEO1 ELL AUTS2 GAL3ST1 TMBIM4 RDH10 CRHBP ERC1 SDK2 HOXA5 HS3ST3A1 FYN PRKAR1A FNTB RPS6KA3 STX16 MYB ICA1L CACNB2 RTF1 CDC73 MAP4K4 SMARCD1 DNAJB12 RPL36A-HNRNPH2 ATXN1L VASH1 ETS2 MBLAC2 FLVCR1 DACH1 MTSS2 KDM4A TP53INP1 UBE2W PALS1 NDST1 FAM168B AFF1 ARHGEF17 CREBBP SRGAP1 TP73 TMEM237 SHROOM1 SYNJ2BP CNTN4 CNOT4 GLIS2 ST3GAL2 G2E3 ZFAND6 BICD2 JUN CTBP2 NFIA SINHCAF JAG2 SOCS6 BTF3L4 DDIT4 ELK4 RMI1 SRRM4 SMG8 ARHGEF7 ANKRD52 ARHGAP20 CHST2 PPP1R9B NCOA7 DTNA RANBP9 GPR146 TENM1 PRKAR2B TMEM87B PARD3B VASH2 PPP1CB MPRIP HS2ST1 NCOA2 ZNF395 MGAT2 NEDD1 TRIO ANLN SLC16A2 PPM1B PRRC2C CHD1 SLC12A5 CASD1 SLF2 SERPINI1 SH3PXD2A BAG5 ZNF148 ABCC9 EFNB2 SRP72 TTC5 KLF13 MBTPS2 KCMF1 GLG1 TARDBP MYT1 SCAMP1 PTPN21 LTN1 ELF2 INPP4A RAP2C ADIPOR2 TJP1 SPRYD4 GNPDA1 DOT1L TBL1XR1 S100PBP PLCG1 TMEM164 RBM12B LYSMD3 STRN LMO7 CCNT2 PLK2 HMGB3 OXR1 YWHAQ NUFIP2 FLI1 LOX PCNP TAOK1 ADCY2 TRPS1 ULK2 MFHAS1 SNTB2 ZIC3 UBN2 CEP350 COPS2 KANK1 PRTG FBXW11 PIP4K2A G6PC1 FBXL16 EMP1 TRIL REEP1 MMP16 SLC4A4 ABAT ANKH ERRFI1 ZNF423 POLR1F NGEF PTPN11 STX1A PPM1E PALM2AKAP2 FBXW7 TCAIM ACTR3 ARIH2 ESRP1 RPRD1A CERS6 KLHL14 FAM76B PTPN14 ASPH MGA PSIP1 ZSWIM4 CACNA1C ESRRG FUBP1 MTUS1 KANK2 HDAC4 FOXP1 PRKCA PLPP3 NEGR1 PAG1 R3HDM2 MLEC BLTP3A EGLN1 TMEFF2 WNK3 TMOD2 PPP2R5C HOOK1 KLHL3 SDC2 CDC27 CASK GPR12 CDC14B ARRDC3 PHC3 ARHGAP26 TMOD3 USP46 NRIP3 CNTFR BNC2 IPO8 SETD7 IMMP2L TMEM14A SIX3 FNBP4 YPEL2 LY75 EIF5B HNF1B WIPF1 KCNQ4 PAN3 COMMD3 RABEP1 ATP11B EPS8L2 MAMDC2 SYS1 ARGLU1 MAF TLL2 GTPBP10 KLF3 ELAVL4 SYNCRIP SLC4A7 WDR82 LPIN2 GATAD2B MAPK1IP1L SUZ12 CACUL1 N4BP2 VTI1A FAM8A1 CDH11 DESI1 FOXN2 VLDLR CNST AHNAK TOB1 HIPK2 FBXW2 GPC6 MIER3 SLTM MEX3C OSR1 PAK6 TEC FGD4 IKBKB ACE2 GREM2 EPS8 SLC1A2 LMAN1 HIPK1 PIP4K2B TMCC1 LRP4 TBC1D12 HPS5 JMY CDK2 DCX CFL2 PLEKHM3 MYLK USP31 DCP2 BAZ2B FRMD6 CYTH3 CCNE2 MRTFB SYVN1 FBXO22 PPP1R9A TENT5C IKZF2 RAB3B NEDD4L PIN1 IGF2R FREM1 SIN3A ELL2 CREB1 HIC2 PGM2L1 LMO4 NRBP1 SYT1 ZBTB5 AMOTL2 NIN DUSP1 CDK5R1 GATA4 MXD4 GCOM1 GDF6 GNAI3 CAB39 NPC1 CEP85L APPL1 ARHGDIA LYPLA2 PRR3 WBP1L KBTBD8 ZCCHC24 CHD2 LRIG1 TBC1D22B FOXG1 KLF12 MAPK7 ENTPD1 PARD6B SPAST PFN2 TMEM245 SYDE1 NTRK2 SSH2 MXD3 ZFTA TRIM44 STYX ACTR1A TLN1 RFX7 SLC23A2 DCUN1D4 CEP41 CSNK1G3 NRIP1 CILK1 CRKL WWC3 PEAK1 MTR CDH6 REV1 SCN3B FSCN1 KRAS ZNF236 FAM219A SSR3 APLP2 WASF1 PRDM1 NUDT4 RAP1B FSTL1 MSN SLC6A17 USH1G COMMD3-BMI1 PTBP1 RECK CKAP4 GPATCH8 NREP PHF21A CALU CLIP1 RPS6KB1 NCOR2 A1CF LFNG ZNF362 ZFHX4 CLASP2 GSE1 CPED1 EIF2B5 CLASP1 MBOAT2 SCN5A CNEP1R1 TADA2B KIF13A SMAD2 ARL2BP PLXNA4 RNF38 XIAP FNDC3B TTC33 TCP11L1 KCTD15 PDIK1L GIGYF1 ATP11C PAM LCOR PCLAF PKD1 PKP1 MED1 SBSPON ATMIN GABPA RUNX1T1 RHOT1 GOLM2 ARL3 SLC35E2B CUL5 C6orf120 C18orf63 FHOD1 PLPPR4 ARHGAP19 ZMAT3 ANO6 TMEM229B CLIC4 NAB1 CYRIB NAP1L5 DHX9 ZNF662 NCAM1 CREBL2 RIMS2 PLEKHA6 VAPA KIAA0040 AFF3 NYAP1 MON2 CELF2 SASH1 PAK5 AAK1 SCOC PAPOLG GAN CDYL PIM2 DCAF7 UBQLN1 EFNA1 INTS8 ZBTB8A TCF4 ATP2A2 RAPGEF1 NACC2 USP47 HS3ST1 NEK9 ATAD2B CYTH1 CDR2L TMEM236 PDE5A ARHGEF1 CUX1 SLC38A4 SCN9A SEC61A2 YOD1 NFIB FAM120C MEF2D PCNX1 DLGAP2 TMEM17 NECTIN1 HEG1 HYCC2 NUP153 MIB1 PPP2R5E SLITRK1 SLC35A2 RIMKLB CHURC1-FNTB CORO1C NRP2
Column: pone.0173664.s006.xlsx-Sheet1-Supplementary_Table_6_Target_genes_of_miR-200b-3p_predicted_by_TargetScanHuman_Release_6_2
Caption: (INO80D, SHROOM1, HMBOX1, SLC4A4 and PLEKHA6) were among the targets predicted bioinformatically by TargetScan (**S6 Table**)  Target genes of miR-200b-3p predicted by TargetScanHuman Release 6.2.(XLSX)  Click here for additional data file

Genes (68): ZNF91 SLITRK6 TSPAN3 MUC20 SF1 EPN3 EGFR TEF MICAL3 NEURL1B EPHB3 TFCP2L1 PHACTR4 AK1 VIL1 CNNM2 FGF9 ANK3 ME3 FBLIM1 SLC4A4 SHROOM1 PLEKHA6 SPIRE2 SEMA6A GNA11 TMEM72 MLXIP SGK2 DGKD LPP CDHR1 PPARA LGALS3 WDR1 ARHGAP8 ABCB1 TRPM6 PTPRF RDH5 PCSK7 PLEKHH1 ZKSCAN1 COQ9 UNC5B KIAA1217 SLC22A5 AKAP1 PILRB MUC12 ZBTB7A SPG7 ZNF704 KMT2C SLC26A2 HMBOX1 ZNF575 EPB41L4B TAF15 NBPF1 PTGDR VSTM2A FUS PCSK6 SMIM5 INO80D SIRAL2 MAVS
Column: pone.0173664.s004.xlsx-Sheet1-Unnamed_6
Caption: to UC patients,[26] we found 129 mRNAs that were downregulated, corresponding to 76 genes (**S4 Table**)  Downregulated mRNAs in UC patients with neoplasia (UCN) compared to UC patients.(XLSX)  Click here for additional data file

Genes (752): ATP6V0A2 PTAR1 OSBPL11 PPFIA1 CEP68 MAPRE1 ACTC1 GNS GFOD1 KCTD15 ZNF326 ITPR2 TIGAR DCBLD2 WNT16 CASP2 SHROOM1 TOB1 STK4 PDIK1L CHRM2 CRKL PAK6 GTF3C4 NCOA2 ASF1A NBR1 RFTN2 CHD2 CALCR SMURF1 SMARCAD1 POLR1F AFF3 SNRPB2 NTRK2 PPM1E SUV39H2 POLK FEZ2 MIB1 AMOTL2 RASSF6 RTF1 TMEFF2 ADD3 NEK9 PSAT1 WBP1L CPED1 ZC3H4 CDK1 DHX33 NTF3 B4GALT6 GPR180 EGLN1 ELOC SGIP1 PITPNM3 TBC1D22B MTFR1 SIN3A PTBP3 SIRPA CDH11 HS3ST1 DNAJC10 SERINC1 MXD3 MYSM1 PRKAA2 PIKFYVE PTPN14 CDYL UBE2R2 SPAG9 HPS5 RPS6KA3 NSD2 FSD1L ZDHHC21 ELMOD2 ZNF655 ITGA1 PPP2R1B FBXO30 CLIC4 ZFX GARRE1 VEGFA SSR3 GPM6A FMR1 CEP19 FBXW7 MIEF1 HDHD2 GABRB3 GPRASP2 SHCBP1 YOD1 RBFOX2 PLPPR4 MAP2 SYT1 ARHGEF3 FXR2 ERICH4 PHEX DYRK2 EXOG SYNC GAN RUSC2 ELK4 ZDHHC15 LCA5 LRRC8A CTDSPL2 FAT3 KLHL14 FLT1 ENTPD5 PRKG1 CSNK1G3 KLHL31 RBL1 RAPGEF2 RNF38 CCDC82 ERRFI1 TSLIG2 PI4K2B CHRDL1 KHDC4 MBLAC2 TMEM17 VASH2 SLC6A15 CCNYL1 SLC6A1 RIPK2 PI4KB PAIP2 TBK1 TRAPPC8 DUSP1 ENTPD1 TBL1XR1 THSD7A COPS2 MIER3 SEC24A RASSF8 SMIM5 MAP3K1 RBM46 RGL1 ZNF532 TRMT9B KIF14 XKR8 NPNT PCLAF DIXDC1 VASH1 RIC1 USP27X BNC2 TMEM41B IGF2R CCSER1 BCLAF3 NUFIP2 MPDZ ALDH1A3 DOCK4 LYRM2 RIMS2 ADIPOR2 RIMKLB UBA6 ABL2 ELAVL2 LHFPL6 BAP1 APOO HMBOX1 GABPB1 SUPT20H OCLN UBXN8 SMARCD1 TAFA2 ANLN SCAMP1 SLIT2 FAM8A1 NFIA NAB1 YPEL1 LRP4 SBSPON KDR KCTD8 CLASP2 SLITRK1 IRAG1 PPP4R2 BAG5 CLASP1 DENND1B JUN XKR4 TENT4B CARF EPS8 ORMDL3 PKD1 WIPF1 EIF2B5 ARHGAP28 FN1 NUDT4 KYNU GALNT2 CDR2 CRH PHF6 STYX LRAT LEPR TAB3 GABPA UBQLN1 SEMA6D HLF RTKN2 PDS5B PTPN21 PAPOLA ROCK2 OTUD4 ERCC4 RELN CNOT7 GOT1 SLC38A2 KLF6 TBX22 TNFRSF11B TRHDE OXR1 TLN2 USP6NL RECK PDCD10 HCCS ZMAT3 PHACTR2 DENND4C MEGF10 INPP4A ATXN1 RANBP9 MED13 SLC15A2 MTUS1 ARHGAP20 NUDT19 ERMP1 TMEM164 LRP1B ROBO2 DDIT4L COPS8 FHIP2A ZFAND6 NRIP1 FUBP1 NRBP1 KIAA0040 CERT1 SYNJ1 PLS3 TRIM23 PHACTR3 WIF1 DENND5B TARDBP ZNF181 AKAP5 ZNF518A AMFR GUCY1A1 ACACA MPRIP ARHGAP18 MBOAT2 TMA16 SPTSSA RPRD1A MSL2 RALB CLIP2 MMD2 RNF168 ZNF557 RNF180 SIAH1 SHOC1 ARL8B TBC1D12 NR3C1 SLC39A8 PICALM BCAP29 C2orf72 DGKA CNOT6 GPR158 HS3ST3A1 YWHAG TIMM21 KMT2C TPD52L1 TOR1AIP2 SLC4A7 YAP1 SIKE1 NOG GLRX HYCC2 SCN2A ESM1 CAB39 RNGTT G6PC1 GREM1 FBXO33 ZDHHC17 LOX FNDC3B ZCCHC24 SOWAHC SGCE BAGE KCND2 ARMC2 G2E3 PCNP ZBTB8A PRDM16 TFEC IPO7 NANOS1 IER5 TAOK3 PTPRZ1 DPY19L3 RND3 RHOT1 MEX3D HSPA9 FLII VAT1L JAZF1 SLC15A5 USP25 EFNA1 KLF10 FAM81A MAGEC2 FNBP4 ARL5A NYAP1 CELF1 CNEP1R1 LPIN1 EIF4E FHL1 IP6K1 PLEKHM3 CNN3 ATAD2B SESN1 GXYLT1 B3GLCT CSRNP3 REEP1 OSTM1 CEP350 ZNF423 LARP1B EIF2S1 CYTH3 SUZ12 C11orf87 TIAL1 EPHA5 PPM1B RBFOX3 PTPN13 CNTN4 SEC61A2 ABAT NEDD1 CERS6 AP1S2 CCDC186 DNAJB5 ZNF148 FRMD4B TMEM170A NOVA1 TFE3 THAP5 CHRNA6 MTF2 HNRNPD CCDC177 MRPS35 ULK2 MAP4K3 ASPH SRI DYNC1I1 PTHLH UBAC2 KIF13A ARID4B CHN2 FBXO22 ENO4 GOLGA7 SMG8 CCNT2 HECTD2 PARD3B TAOK1 REV1 PAG1 ZBTB10 ZNF292 KCNQ3 RBFOX1 CCNJ CNTN1 MMGT1 KHDRBS1 HOOK1 DNMT3A TEX15 PRDM1 HTR2A PCMTD1 FIGN ZC3H6 C4orf46 LGSN TTC14 SWAP70 PHF21B PHLDB1 ARFGEF3 MBNL3 BLCAP IGSF10 ZEB1 ETV5 NOTCH1 EIF5A2 GMFB NDN SANBR SESN3 SBF1 ZFTA PAK5 RAB21 MAPK7 SLC39A14 RNF2 PPP1R10 PHF21A UBE2I CORO1C SRSF1 OPRM1 CLOCK MATR3 NPC1 BTF3L4 ZNF585A CITED2 MAP4K5 KDM7A MGAT2 PRKCB WWC3 PHTF2 RO60 MAPK1IP1L LAMC1 DCUN1D4 LIX1L CKAP4 GOSR2 ARHGDIA IFIT5 USP31 SULF1 PAN3 CDK17 EIF5B PSIP1 SLF2 APPL1 PKIA ARPP21 PPM1F THAP1 PPP2R5E ELL2 IPO8 CCNE2 STAM2 RELCH ARHGAP19 THAP2 PROK2 ANKRD28 FSIP1 POGLUT2 CALU TLCD4 WDFY3 MARCKS EXD2 CTNND2 PENK RAP2C TMEM43 PPP1R8 ARIH1 RBM20 CACNA1C FBXW11 KLF4 HS2ST1 KANK1 RHOA PPP1R9B F2RL2 SLC35E2B ZNF302 PRKAR1A YPEL2 RAP1B RPS6KB1 HIPK3 DDX55 YTHDF3 LANCL1 MCFD2 NUP153 FSCN1 ARL15 SGPP1 YWHAB PPARA GATA4 R3HDM2 B3GNT2 CEP41 MAPK9 MTAP SYDE1 CLVS2 DTNA RANBP10 WDR82 ASH1L ZC3H15 GPATCH2L TSC22D1 ZFPM2 ZEB2 LBR INSM2 CSMD3 MMD XG PDPK1 ATP2A2 PCDH10 RAG1 PARD6B ITPRID2 WASF3 IMMP2L TMCC1 TRIM44 MTMR6 UTY FUNDC1 KLHL29 NAP1L5 CNOT6L LPAR1 MRTFB SASH1 ATF3 SEMA3F JCAD FIGNL2 CUTC CRHBP RSRC2 PRRG4 HIPK1 HMGB3 ADCY2 CDR2L PSD3 CNOT9 NPM1 HNRNPU ST3GAL2 TMX1 TSSK1B S100PBP JKAMP GJC1 EDEM3 AP4S1 FLVCR1 TBP WDR91 CBL ZBTB38 DLC1 SEC23A NCAPG2 SCD RNASEL TRIM62 FSTL1 NFYA ZNF217 DNAJB6 SIRAL1 ANK3 PPHLN1 FLI1 DIPK2A DENND5A SDK2 KIF11 DCUN1D1 BAZ2B TMOD3 CHORDC1 UBE2W PLCL1 ADAMTS3 ZNF605 AGFG1 RNF169 CHD1 TFAP2A PLPP3 EVI5 TRIL MGAT4A ANKRD44 RABIF UBE2B TBX18 PPP1R18 WAPL TES ZNF711 ARMCX5-GPRASP2 ZIC3 ZNF304 DNA2 NALCN GABBR2 ATRX MSN CILK1 TM7SF3 SCOC SCN8A PMAIP1 CAMSAP2 DZIP1 TBC1D15 FRMD4A SPIN4 CAST RDH10 BHLHE41 GIT2 PRKAR2B ASAP1 PIN1 TCP11L1 MDM4 GOLGA1 DNAJC3 NIN ARHGAP6 GEM TSC22D2 TUBB2A ZSWIM4 DPH6 PABIR3 KLHDC1 NR5A2 TRAM1L1 DPY19L1 SLC35B4 ZMYM4 PRKACB NPTX1 USP46 CFL2 RAB11FIP2 AMMECR1L HAPSTR1 TFPI RBSN GPATCH8 FAM227A C21orf91 RBM12B LATS2 ATL2 TRIM33 RUFY2 ATP11C IMPA1 FOXF1 ETS1 HNF1B SLC1A2 TP73 SNAP25
Column: pone.0173664.s007.xlsx-Sheet1-Gene
Caption: Table, while six genes (PPARA, SHROOM1, SMIM5, HMBOX1, ANK3, KMT2C) were predicted by miRDB (**S7 Table**)  Target genes of miR-200b-3p in humans as predicted by miRDB.(XLSX)  Click here for additional data file

Genes (155): N4BP2 CLPB RASSF8 BBX CASP2 FAM216B PLCG1 IGF2 RNF2 DNAJB6 QRSL1 SP1 MYB ROCK2 SHOC2 SERPINH1 HFE GATA4 NCOA2 PTPN12 TUBB2A VEGFA BCL2 ZFPM2 MAPK7 MSN INO80D XIAP GPATCH8 PARD6B CDC14B ETS1 CACNG8 ERBIN ZMAT3 SEC24A PPM1H RND3 E2F3 AVPR1A ATP5MC3 ABI2 ANKRD33B DDX53 SHC1 BMI1 RAB3B WDR37 UNC119B IRS1 WASF3 UBE2D1 CLEC2D ERMP1 PHF14 RERE KDR NLGN4X QKI ELOC PIN1 CCNT2 PHLPP1 FRS2 TXNDC16 PTPN4 SMAD2 ABT1 PDPK1 C6orf47 TAF1D M6PR EP300 DNMT3B SHCBP1 MTDH TPD52L1 DNMT3A TJAP1 SEC23A TMEM70 DNAJB9 VAC14 ARPC3 KLHL20 FLT1 DENND5B STX16 PABPC1 OXR1 BTC ZEB2 SUZ12 PSD3 BAP1 MALT1 ZNF621 CELF1 NOTCH1 GATA6 KLF11 BLTP3A TP53INP1 KRAS EZH2 KLHL42 JUN TCF7L1 LOX RAB23 HOXB5 PAK2 SUPV3L1 CAB39 RASSF2 CRLF3 CDKN1B ELMO2 ACSL4 TBK1 HNRNPA3 TMEM119 BAG4 PRRG4 YEATS4 CAMSAP2 ZEB1 CYP1A1 RIN2 LMNB1 RAB18 DNMT1 NGRN DLC1 NRBP1 FN1 NUFIP2 GPX8 MLLT10 DDIT4 FKBP5 ZFHX4 CCNE2 MATR3 PMAIP1 FERMT2 SEPTIN7 PTPRD TRIM56 WNT1 RAB21 TCF7L2 CREB1 KIF13A CDCA4
Column: pone.0173664.s005.xlsx-Sheet1-Unnamed_1
Caption: down-regulated genes, one gene, INO80D, was among the targets of miR-200b-3p obtained by miRTarBase (**S5 Table**)  Target genes of miR-200b-3p in humans obtained by miRTarBase Release 6.0.(XLSX)  Click here for additional data file

Paper: PMC5348010
